Paper: PMC12254182
Gene lists read by software from the paper's tables and supplementary files (Rummagene). Names were converted to human gene symbols, whatever the organism studied; row order is not kept.

Column: 10238_2025_1780_MOESM1_ESM.pdf-0-Name
Genes (25): AARS1 GARS1 H3C1 HARS1 HMGCR IFIH1 MORC3 NAP1L4 NARS1 NUCLEOLIN PCNA PSIP1 RO60 RPLP0 RPLP1 RPLP2 SNRPA SNRPB SNRPC SNRPD1 SRP54 SSB TARS1 TRIM21 TRIM24

Column: 10238_2025_1780_MOESM1_ESM.pdf-1-FARSA
Genes (35): ACTB ACTG1 ANXA5 APOH BPI C1QA CBLIF CENPA CENPB CYP2D6 DBT DLAT DLST FTCD GAD2 GP2 HSPG2 INSM2 ITGB6 MBP MPO NT5C1A NUP210 NUP62 PLP1 PROS1 PRTN3 SAE1 SEPSECS SP100 TG TOP1 TPO TSHR VIM

Column: 10238_2025_1780_MOESM1_ESM.pdf-2-CCP
Genes (30): AMH AQP4 BIN1 BRD2 C3 CGA CGB3 CHRNA9 CHRNB1 CSF1 DPYSL5 DUSP11 EXT1 EXT2 GRIA1 GRIA3 GRIA4 GRM1 KRT19 KRT20 KRT8 LCN2 MUSK NCAM1 NELL1 PCDH7 PLA2R1 PRL PTX3 THSD7A

Column: 10238_2025_1780_MOESM1_ESM.pdf-3-SOX1
Genes (17): AK5 CACNA2D1 CNTN1 DRD2 GFAP GLRA2 MAG MOG NEFH NRXN3 PNMA2 SEPTIN5 SNAP25 SYN1 SYN3 TTN ZIC4

Column: 10238_2025_1780_MOESM1_ESM.pdf-4-Unnamed_0
Genes (17): AARS1 FTCD GARS1 GRM1 HMGCR IFIH1 KRT20 MPO NAP1L4 NARS1 PLP1 PSIP1 SEPSECS SNRPC SOX1 SP100 TARS1

Column: 10238_2025_1780_MOESM1_ESM.pdf-4-IgG
Genes (24): AARS1 AK5 BPI CACNA2D1 CRYGD GARS1 H3C1 HMGCR IFIH1 INSM2 MPO NAP1L4 NARS1 NEFH PLP1 PROS1 PSIP1 RPLP0 RPLP1 SEPSECS SEPTIN5 SNRPC SNRPD1 TARS1

Column: 10238_2025_1780_MOESM1_ESM.pdf-4-Unnamed_1
Genes (33): AARS1 ACTG1 AK5 BRD2 CENPB CRYGD CSF1 DLST DRD2 GARS1 H3C1 HSPG2 IFIH1 INSM2 ITGB6 KRT20 LCN2 MPO NAP1L4 NARS1 NEFH NUCLEOLIN PLP1 PROS1 PSIP1 RPLP0 RPLP1 SEPSECS SEPTIN5 SNRPA SNRPC TARS1 ZIC4

Column: 10238_2025_1780_MOESM1_ESM.pdf-4-Unnamed_2
Genes (21): AARS1 AK5 AQP4 BIN1 C1QA CHRNB1 CYP2D6 DRD2 GLRA2 HARS1 KRT8 NARS1 NCAM1 NT5C1A NUP210 NUP62 PLP1 SEPTIN5 SNRPA SP100 TARS1

Column: 10238_2025_1780_MOESM1_ESM.pdf-4-IgA
Genes (19): AARS1 AK5 BIN1 C1QA DRD2 FARSA H3C1 IFIH1 INSM2 NARS1 NCAM1 NUP210 NUP62 PLP1 RPLP0 RPLP1 SNRPA TARS1 TRIM24

Column: 10238_2025_1780_MOESM1_ESM.pdf-4-Unnamed_3
Genes (32): AARS1 BIN1 C1QA CENPB CYP2D6 DLAT DRD2 EXT1 FTCD GAD2 GLRA2 H3C1 INSM2 KRT8 LCN2 MBP MORC3 NCAM1 NT5C1A NUP210 NUP62 PLP1 PNMA2 RPLP0 RPLP1 SNRPA SNRPC SP100 SYN1 TARS1 TRIM24 ZIC4

Column: 10238_2025_1780_MOESM1_ESM.pdf-6-Gene
Genes (11): AARS1 GARS1 IFIH1 MPO NAP1L4 NARS1 PLP1 PSIP1 SEPSECS SNRPC TARS1

Column: 10238_2025_1780_MOESM1_ESM.pdf-7-Gene
Genes (10): AARS1 BIN1 C1QA DRD2 NCAM1 NUP210 NUP62 PLP1 SNRPA TARS1
